Gene lists read by software from the paper's tables and supplementary files (Rummagene). Names were converted to human gene symbols, whatever the organism studied; row order is not kept.

Genes (52): KLF2 JUND CTCF CEBPG SP1 TRPS1 KLF9 KLF12 ZNF701 SP9 FOS KLF5 ZNF740 KLF4 FOSL2 NR2C2 CEBPE MYOG GATA4 NFE2 JDP2 GATA6 CEBPB MYOD1 EGR3 ZKSCAN5 GATA5 ZNF263 ZNF320 ASCL1 NEUROD1 KLF7 KLF11 SP2 GATA2 KLF14 KLF1 JUNB BHLHA15 PRDM9 ZNF148 ZNF530 ATF3 ATF7 SP4 PLAG1 KLF16 BACH2 FERD3L ZNF816 SP3 CREB3L4
Column: ACEL-23-e14246-s020.xlsx-Matching_Sites-motif_ALT_ID; ACEL-23-e14246-s020.xlsx-Matching_Sequences-motif_ALT_ID; ACEL-23-e14246-s020.xlsx-Sea_Results-ALT_ID

Paper: PMC11464127
